Paper: PMC12035806
Source: Rummagene, which extracts columns of genes from supplementary tables. Genes are given as human symbols even where the study used another organism, and not in the table's order.

Column: jm5c00614_si_002.pdf-0-S4
Genes (17): RPS21, RPS17, RPS28, RPS26, RPS18, RPS15, HTR1E, RPS23, RPS16, RPS24, RPS27, RPS19, RPS20, RPS25, RPS29, FAU, RPS5
